Source: Rummagene, which extracts columns of genes from supplementary tables. Genes are given as human symbols even where the study used another organism, and not in the table's order.

Genes (37): ABCB5, ZNF12, HOXA4, AHR, SP4, HOXA1, CBX3, PSMG3, HNRNPA2B1, HOXA5, MEOX2, SP8, IL6, CDCA7L, TWIST1, AGR3, HDAC9, HOXA2, TSPAN13, EVX1, C1GALT1, PRPS1L1, HOXA7, GLCCI1, HOXA10, DGKB, RAPGEF5, POLR1F, HOXA13, RPA3, HOXA3, ELFN1, FERD3L, BZW2, ETV1, AGR2, HOXA9
Column: pone.0114104.s011.doc-0-Gene_Symbol
Caption: The 39 genes with the highest rates of change in CNV are shown in **Table S4**  High frequency micro-aberrations detected at 7p in lung cancer patients. (DOC)  Click here for additional data file

Genes (695): EPHB6, SP4, MUC17, ZNF862, OR6V1, PDAP1, SUN1, CADPS2, DYNC1I1, EIF2AK1, CASD1, AKAP9, POLD2, NOBOX, EPDR1, GPNMB, ACTL6B, AQP1, KMT2E, CHST12, RPA3, ZFAND2A, CCM2, STMP1, C1GALT1, AMZ1, FSCN3, FOXP2, PLEKHA8, OR2A5, TRRAP, ST7, ATP6V1F, OR2F1, RBM48, AKR1B10, AGK, BBS9, PIK3CG, DUS4L, FMC1, CTAGE4, CDC14C, CARD11, TFR2, TBXAS1, ASB15, ADAP1, CCZ1B, NUP42, TAS2R40, BLVRA, TNS3, IRF5, WASL, MTPN, PRR15, GNAT3, PSMG3, LUC7L2, GPR141, CREB5, ANKMY2, PILRA, BET1, TMEM106B, CHN2, MAFK, ING3, CRHR2, TFPI2, CD36, TNRC18, PRSS58, CYP3A4, PARP12, STEAP4, POMZP3, DDC, POLR2J, JAZF1, EZH2, AGFG2, ZDHHC4, TMEM176A, COXFA4, THSD7A, GNA12, COX19, SEMA3A, MEST, ARPC1A, ANLN, BAIAP2L1, TSGA13, ATP6V0A4, FIS1, AGR2, HIBADH, FBXL18, SSMEM1, FGL2, TMEM139, CDK13, HOXA4, HOXA3, CALCR, ZNF394, GATAD1, PPP1R9A, COPG2, SVOPL, FBXL13, TAS2R41, COG5, RP9, LRCH4, EPHB4, RSPH10B, FAM131B, SAMD9L, VOPP1, ZNF713, ZNF3, MCM7, CROT, SLC35B4, PKD1L1, WNT16, DPY19L1, ADAM22, ZC3HAV1L, INTS1, UPP1, TRIP6, PSPH, GLI3, EPO, LRRC61, MOSPD3, ZAN, MKRN1, ETV1, GRM8, BMPER, TMEM243, AGR3, MICALL2, AEBP1, TBL2, PEX1, MKLN1, ARHGEF5, SSC4D, PCOLCE, PNPLA8, FAM221A, RINT1, PPP1R17, FSCN1, MET, GHRHR, INTS15, ASZ1, VPS50, HIPK2, LEP, TMEM60, CLDN15, SRRT, TRIM4, HYCC1, STARD3NL, SNX8, NPC1L1, EPHA1, LAMB4, OR9A2, IQCE, SGCE, GIMAP6, RAMP3, ELMO1, PTCD1, PUS7, GIMAP5, EVX1, OR2A2, PON1, GARIN1A, ELAPOR2, KDM7A, CHCHD2, PILRB, HECW1, SYPL1, DDX56, GAL3ST4, GIMAP2, RNF216, HOXA1, CUL1, PEG10, RNF148, RAPGEF5, BHLHA15, TCAF1, C7orf33, PAX4, PAPOLB, PCLO, ZNF425, CPED1, SAMD9, AKR1B1, TRAPPC14, FASTKD4, OPN1SW, GRB10, UBN2, DLD, NPVF, ARMC10, LAMTOR4, CDK14, OR6B1, SH2B2, CNPY4, SUGCT, RELN, GNAI1, NT5C3A, RALA, KLHL7, CACNA2D1, SLC13A1, FKBP9, NIPSNAP2, ITPRID1, DBNL, OCM, ZKSCAN1, POP7, EXOC4, CPA4, TRPV6, DNAJC2, CALD1, NME8, FEZF1, SLC37A3, HILPDA, OR2AE1, SND1, DENND2A, ABCB1, SUMF2, GGCT, DGKI, FOXK1, TAF6, VWDE, MACC1, PDK4, INHBA, OCM2, POLR2J2, PON2, NYAP1, RNF133, CHLSN, PHF14, SPAM1, GNG11, CYP2W1, IQUB, BPGM, ZNF212, CYREN, GLCCI1, KDELR2, WIPF3, SLC25A13, ABCA13, TFEC, CCDC136, SRI, STEAP2, ZNF783, ZYX, STAG3, ZNF273, CDK6, ZNF467, DPP6, TTYH3, URGCP, AKR1D1, GJC3, AZGP1, CYTH3, WDR91, ORC5, IFT22, LRGUK, RAB19, ZC3HC1, FIGNL1, UBE2H, CCDC126, CYCS, PRKRIP1, PPP1R3A, MAGI2, DNAH11, MEOX2, GET4, ZC3HAV1, CEP41, MMD2, LRWD1, SUN3, AVL9, GCK, ZNF777, OR2A12, TSPAN12, NFE2L3, SMURF1, VSTM2A, CREB3L2, PPP1R35, DBF4, MDFIC, SEC61G, ABCB4, COA1, ZNF12, POLR2J3, GNB2, MPLKIP, WNT2, CAV2, AASS, THAP5, KLRG2, KIAA1549, ELFN1, SLC25A40, HOXA6, MYL7, CCDC146, MRPS17, CYP3A43, ZNF277, HBP1, PTPRZ1, PRKAR1B, CPA2, GPER1, CALU, GSAP, TAS2R60, CTTNBP2, KRIT1, AGMO, SEMA3C, TAS2R38, TWIST1, BCAP29, FERD3L, HOXA9, METTL2B, IL6, EIF3B, COL28A1, ORAI2, WEE2, SKAP2, FLNC, OR2A25, GPR146, CHRM2, PGAM2, NEUROD6, MEPCE, CNTNAP2, CPA1, CBLL1, PTN, HGF, CHCHD3, TRPV5, TES, CTAGE6, AP4M1, DLX5, MRPS24, MYL10, LAMB1, VWC2, CAPZA2, SP8, HDAC9, IGFBP1, HUS1, PLXNA4, TMEM196, NRCAM, TMEM176B, SMO, STK31, CPA5, PURB, CPSF4, VGF, ACTB, ZNF138, ZNF746, HYAL4, PRPS1L1, LANCL2, ZSCAN25, KBTBD2, KCND2, MRPS33, TAS2R3, TSPAN13, COBL, RASA4, RAC1, DAGLB, IMMP2L, MYO1G, TMEM168, UFSP1, GIMAP7, LFNG, LSM5, SOFU1, SLC29A4, PRKAR2B, TOMM7, PLOD3, TRA2A, ZNF786, CAMK2B, PSMC2, FAM180A, GPR85, IKZF1, MTURN, PSMA2, HERPUD2, MAD1L1, BZW2, YKT6, TRIM56, FAM3C, DENND11, NAMPT, DMTF1, NUDCD3, TAC1, UPK3BL1, ZNF479, RSPH10B2, IGFBP3, LMOD2, TSPAN33, STRIP2, VPS41, TPK1, PODXL, GCC1, AOAH, GPR37, AUTS2, NDUFB2, LRRC17, TBX20, ABCB5, CYP3A5, YAE1, TMEM184A, GTPBP10, LRRN3, WIPI2, IGF2BP3, OGDH, TMED4, EGFR, MRM2, TAX1BP1, ZNF117, MGAM, TAS2R39, PRSS1, MOGAT3, CPVL, TNPO3, PVRIG, POLM, TAS2R5, SLC12A9, NAPEPLD, LRRC4, CDCA7L, TMEM209, ATP5MF, HEPACAM2, PIP, NXPH1, ARL4A, TMEM130, AP1S1, ARF5, ADCY1, C7orf57, LHFPL3, PDIA4, ZNF789, ZPBP, MRPL32, KRABD3, KCP, HOXA7, ZNF775, SDHAF3, PHKG1, HOXA11, NPSR1, BUD31, CNOT4, ADCYAP1R1, NDUFA5, RSBN1L, RBAK, NUP205, PPIA, NOD1, POU6F2, SLC26A5, ICA1, CCT6A, TMEM213, CYP3A7, CASP2, INMT, ATXN7L1, TARP, SEMA3E, HOXA5, ACHE, STRA8, SPDYE1, CFTR, ZNRF2, FAM20C, GIMAP1, KEL, OR9A4, CLCN1, CUX1, BRAT1, IFT56, IMPDH1, NPY, TRIM24, MATCAP2, SDK1, AP5Z1, HOXA2, LSM8, COPS6, ZNF655, ZSCAN21, SNX13, PHTF2, ASNS, ZNF800, HOXA10, ALKBH4, DLX6, OR2A7, CFAP69, SCRN1, SNX10, HOXA13, PRSS2, DGKB, GIMAP8, POLR1F, GNGT1, LSMEM1, PMS2, OSBPL3, TAS2R4, SLC13A4, ARPC1B, SSBP1, ZBED8L, COL26A1, KLF14, RBM28, PDE1C, BRAF, PON3, PTPN12, FKBP14, KLHDC10, NUDT1, ZCWPW1, OR2A14, ZKSCAN5, GSTK1, GPR22, ZMIZ2, GIMAP4, SOSTDC1, NPTX2, CBX3, GPC2, HNRNPA2B1, ATP6V0E2, CAV1, DNAJB9, ZNF282, FZD1, DNAAF5, IFRD1, GARIN1B, TAS2R16, AIMP2, SRPK2, ZNHIT1, SERPINE1, CLEC5A, ANKRD7, NRF1, ADCK2, SEMA3D, RADIL, SLC26A3, CLEC2L, ASB4, UNCX, FBXO24, CYP51A1, H2AZ2, SPMIP4, ANKIB1, FAM133B, SLC26A4, TSC22D4, GIGYF1, UPK3B, C7orf25, POT1, OR2F2, RARRES2, DTX2, ZNF804B, SFRP4, COL1A2, AHR, MALSU1, REPIN1, NAT16, STK17A, GSDME, CLDN12, ITGB8, PDGFA, OR2A1, RUNDC3B, USP42, DOCK4, SAMTOR, PMPCB, TMEM140, ZNF398, UBE2D4, LMTK2, AHCYL2, EEPD1, MTERF1, BRI3, AMPH, TCAF2, OR2A42, GRM3, STEAP1, ZP3, SCIN
Column: pone.0114104.s012.xlsx-All_CNV_at_Chromosome_7-Gene_Symbol
Caption: Pathway prediction analyses from the genes with copy number changes in our NSCLC samples (**File S1**)  Total copy number changes -amplifications and deletions- detected at complete genome and chromosome 7 in lung cancer samples. (XLSX)  Click here for additional data file

Genes (1212): SOFU1, ACTB, INCA1, GNB2, GNG11, GPR22, VAMP2, ACAP1, IFNA10, CFAP90, TNRC18, DTX2, MFSD6L, ZNHIT1, KIAA0753, MOGAT3, FKBP14, NLRP1, ODF4, CCL4L1, MAD1L1, PLD2, MYH2, PSMB6, ITGB8, PRKRIP1, NPB, TYMS, ESYT3, ZNF746, RNASEK, GPNMB, CCZ1B, ANLN, RPL37, EPHB4, GLP2R, PHTF2, ATP6V0A4, ANXA2R, CHST12, DMTF1, IFT56, CD36, TMEM140, SPATA16, C17orf100, OCM, SI, TMEM213, NT5C3A, DLGAP1, RSBN1L, AUTS2, FETUB, ANKIB1, TRA2A, CASD1, CHCHD2, INPP5K, SLC37A3, ARRB2, ZNF713, STX8, NRF1, ZNF783, CCT6A, ZKSCAN1, RP9, SACK1C, ATP1B2, SLC2A2, WRAP53, CDH10, WIPI2, FBXW10, TSC22D4, PON3, GJC3, GEMIN4, SPAG7, RAP1GAP2, LSM5, ZNF117, CNPY4, ARHGEF15, AOAH, TNIK, PDK4, CTNND2, GPR160, CALD1, ACTL6B, FOXP2, FASTKD4, FASTKD3, HES7, RASA4, PDIA4, OR2F2, MDFIC, CYCS, MEOX2, ZNF398, MKRN1, SAMD9, ZPBP, ADAP1, STRIP2, UNCX, ADAMTS16, SPSB4, PIK3R6, AP5Z1, ZBED8L, GHSR, KCTD11, FGF10, PILRB, TWIST1, KLHDC10, CCDC146, PRLR, SOSTDC1, TMEM106A, ZNF212, TRAPPC14, TRPV3, RAI14, DPH1, PAFAH1B1, HOXA1, ZNF786, CCL3L1, TCAF1, TNFSF10, KNG1, SLC25A13, C5orf34, U2SURP, SEMA3D, PDGFA, POLR2J3, CCL3L3, BCAP29, FIS1, NMNAT3, TPK1, AGR2, SPTSSB, SLC35G6, SDHA, STK31, CLDN15, POLR2A, LMOD2, ZNF800, GPR37, SUB1, UQCC1, ZNF775, IQUB, PRR15, ZC3HAV1, EGFLAM, ZNF655, MRPL36, FYB1, RANBP3L, NOBOX, KIAA1549, PARP12, ZIC1, OTOL1, IRF5, POMZP3, IFNA14, BCHE, KCND2, AHRR, MYO10, SENP3, SLC26A5, UGT3A2, SMYD4, SCRN1, AGMO, C9, SPMIP4, TAS2R5, TVP23B, LIAT1, MYH3, DPP6, RAB19, NSUN2, PITPNA, ACHE, SKP2, AHCYL2, DAP, OR2A5, NTN1, IFRD1, IFNB1, SLC13A5, TSR1, PLD1, RILP, NDUFB2, DYNC1I1, ST6GAL1, PRSS58, SGSM2, ZMYND15, SSC4D, MMD2, TMEM256, ABCB5, MTAP, PFAS, CDC14C, ZYX, TRARG1, FSCN1, TCAF2, INMT, TARS1, H2AZ2, NAMPT, ZP3, VSTM2A, ZNF777, HOXA7, DGKI, PHF23, MYL10, ZBBX, WNT2, NAALADL2, HERPUD2, CD68, OR3A3, ABR, LRWD1, ARMC8, FBXO4, NUP42, NUP155, LUC7L2, CHRNE, CDRT4, SRPK2, OGDH, PFN1, CDKN2A, SPEF2, LRRC61, CDK6, TMEM102, SEMA3C, C1QTNF3, COPG2, DUS4L, PDZD2, TACC2, ZNRF2, ST7, CUX1, YES1, NDUFS6, LEP, ANAPC11, GHR, BASP1, TNS3, TBC1D3B, UPK3BL1, INTS15, IFNA8, COBL, PRSS1, TM4SF1, CDH6, HDAC9, SLC45A2, RNF167, RNF148, BRI3, KPNA2, ZFR, EMC6, NUP88, ZNF789, CCM2, ASGR2, DENND11, MYNN, CLEC2L, VPS50, ADCYAP1, GRM3, MINK1, ALOX15B, RBAK, LSM8, RARRES2, AHR, NAPEPLD, ANKFY1, CCDC136, MIS12, SP4, CALCR, SLC43A2, DHRS7C, LIFR, TCERG1L, CHRM2, SEC61G, SERPINI1, MKLN1, ASB4, MRM2, PSPH, IFNA6, MTURN, ATPSCKMT, IFNA5, CLSTN2, NUDT1, OVCA2, GPS2, PAIP1, HEPACAM2, POLM, ING3, ZNF3, SLC25A35, GLCCI1, NEUROD6, ANKH, TNFSF12, ITPRID1, CYP51A1, OR1D5, AMPH, OR2A12, CYREN, RALA, GCK, CPVL, CDCA7L, SLC1A3, PON1, GLTPD2, BUD31, TMEM88, PLEKHG4B, CTC1, DENND2A, AZGP1, SPEM2, TFEC, ZFAND2A, KRTAP2-1, ZNF282, TAX1BP1, PELP1, HOXA3, ELP5, ETV1, ZBTB35, FBXL7, ELFN1, TRRAP, GAS7, STRA8, DDC, HOXA9, OR2AE1, COA1, SAMD7, SOX15, TRIM56, CETN1, TMEM107, MALSU1, ELMO1, ICA1, NIPBL, ATP5MF, RPL26, SAMD9L, MTERF1, MRAS, METTL16, GOLIM4, FAM133B, ANKRD7, FKBP9, ABCA13, SNX13, OSBPL3, ZNF862, ZNF594, PLCXD3, WDR70, PER1, CPA1, MYH13, THSD7A, FSCN3, CNTNAP2, GIMAP4, MET, ORAI2, TMEM220, PAPOLB, HCN1, LSMEM1, POLR2J2, CDK14, PRKAR1B, GCGR, SPAG4, CYP3A5, ZAN, IRX1, MYH8, SLC6A19, IFNW1, KRT40, KRIT1, GGCT, COXFA4, PDE1C, SLC29A4, FAM131B, MICALL2, RAD1, DNAH11, LRRC17, PHF14, MRPS17, GCC1, NLGN2, RSPH10B, GPR141, DNAH5, ADPRM, SHPK, IFNA13, SAT2, TIMM22, ECT2, DLG4, PDCD10, CAPZA2, FGL2, SH2B2, BMPER, CFTR, ZNF479, COL28A1, NCBP3, MEPCE, RPA3, ANKMY2, PLXNA4, SLC25A40, NXN, P2RX1, SLC52A1, NPY, MED11, DLD, METTL2B, BBS9, UBE2G1, DAGLB, CTDNEP1, ASGR1, SMG6, HYAL4, ROMO1, BHLHA15, IGFBP1, OR2A25, ZSCAN25, CDH18, TMEM184A, BZW2, FAM221A, SLC5A10, COX10, GIMAP7, SERPINF1, OR1E2, CPA5, BTNL8, AGR3, CACNA2D1, DNAAF5, MRPL32, KBTBD2, URGCP, PIP, PMP22, ZMIZ2, SMTNL2, ZKSCAN5, SMO, SVOPL, PRSS2, TAF6, GPR85, GAL3ST4, ICE1, HECW1, UBE2H, COX19, CYB5D1, PAX4, ZNF622, EGFR, REPIN1, PDCD6, JAZF1, RAPGEF5, KRTAP1-1, SCO1, RBM12, GRM8, AKR1D1, RPAIN, P4HB, ALKBH4, ZC3HAV1L, STEAP4, TMEM106B, CHRNB1, TAS2R41, GSDME, SPDYE1, PRPSAP2, MECOM, KRTAP4-12, SUN1, MCM7, SSBP1, GARIN1B, LRGUK, AKR1B1, TSGA13, HOXA10, TRPV5, UBE2D4, RNF133, EPDR1, AEBP1, SPNS3, USP14, SLC12A9, SLC16A11, GIMAP1, WNT16, GNAT3, IMMP2L, PPIA, HOXA11, ZNF273, TTC33, SCIN, KMT2E, RFC4, YBX2, SRRT, IFNA4, PPP1R35, CHD3, DNAH9, SELENOP, SPAM1, PMS2, HOXA2, PHC3, CEP70, TFPI2, USP42, P2RX5, POU6F2, MYO1C, STARD3NL, NRCAM, KRABD3, NPSR1, IQCJ, TAS2R39, NLGN1, PITPNM3, CDH12, BAIAP2L1, ADCY2, GOLPH3, KEL, LAMB4, PODXL, C6, SIAH2, UGT3A1, RAMP3, HILPDA, ARPC1A, HRG, MRPS24, INHBA, OR1A1, SERPINF2, RELN, SLC35B4, TAX1BP3, YWHAE, BRAT1, INTS1, THAP5, CASP2, PILRA, NPVF, AMZ1, SUMF2, SKIL, CUL1, HOXA13, STEAP1, FBXL13, AIPL1, YKT6, GLI3, HUS1, BRIX1, RXFP3, ALOX15, SLC16A13, RTN4RL1, VWDE, LRRC4, C7orf57, CAMK2B, OR1A2, PTGER4, SP8, GNA12, PRKAR2B, VGF, DVL2, SLC26A3, CHST2, DAB2, AMACR, OSMR, AIMP2, CCDC42, C7orf25, SLC7A14, NME9, HIC1, SHBG, FBXL18, ROPN1L, ACTRT3, TBL2, CCT5, KRTAP4-7, NNT, ARPC1B, SGCE, CYP3A43, SPATA22, CYP2W1, RBM28, CAV1, TRIO, CLCN1, NAA38, CLPTM1L, PDAP1, IFNA16, ARMC10, MMP24, FEZF1, CYB5D2, CDKN2B, GPC2, FZD1, IFNA17, ENOSF1, RABEP1, ARHGAP44, EZH2, GPR146, DBR1, GIMAP5, VOPP1, TMEM168, TMEM60, IGF2BP3, BRD9, EPO, CLDN11, KRTAP1-3, ADIPOQ, FNDC3B, SEMA3A, HS3ST3A1, ZNF804B, FOCAD, MYOCD, ZNF467, SLC2A4, IRX4, ALOXE3, GRB10, EIF6, PROCR, OR2A7, LPCAT1, STEAP2, C7, PGAM2, CDH9, MEST, ARL4A, TXNDC17, MRPS33, DNAJB9, PTPN12, WASL, SAMTOR, PCOLCE, NCEH1, GABARAP, GSAP, DNAJC2, SLC25A36, PPM1L, GUCY2D, RPH3AL, OR2A2, GDNF, SDHAF3, ENO3, DPY19L1, OR9A4, USP6, RCVRN, CLEC10A, OR3A2, PRDM9, RSPH10B2, LANCL2, SMURF1, AKR1B10, PCYT2, OR2A14, ZNF12, ADCYAP1R1, GGT6, DERL2, FLNC, PEX1, RUNDC3B, NME8, ZSCAN21, LFNG, HIBADH, WSCD1, MARCHF11, LAMB1, KLRG2, PHKG1, ELAVL2, WDR49, POLD2, MAFG, COLEC12, ZNF394, VPS53, OR3A1, FAM3C, ALOX12B, PLEKHA8, ELAPOR2, CEP41, COL26A1, CXCL16, ADAM22, CPNE1, CYP3A7, SRI, SNX8, TPPP, CPSF4, MYO1G, MTPN, LMTK2, SPEM1, GLOD4, NFE2L3, ABCB4, STMP1, SLC6A3, PMPCB, HBP1, RBM39, GNGT1, PIK3R5, EPHA1, AASS, CALU, NUP205, ZBTB4, CARD11, FBXO24, OR1D2, MARCHF6, PNPLA8, FOXK1, ATP6V1F, TAS2R16, BORCS6, MACC1, SERPINE1, FAM20C, GP1BA, TMED4, MAFK, DNAH2, CREB3L2, PRKAA1, MNT, KDM6B, KLHL7, TBL1XR1, GIMAP2, PPP1R17, TNFSF13, COG5, OTULIN, FIGNL1, DOCK4, EIF5A, VMO1, CLDN12, FAM180A, FMC1, MOSPD3, ARF5, CFAP69, CFAP52, CHCHD3, PLOD3, BPGM, EXOC3, TRIM4, SLC9A3, RFLNB, SSMEM1, NADK2, ZNF138, NKD2, BCL6, CBLL1, TOMM7, RPL22L1, PPP1R3A, ASB15, FGF11, NOD1, MATCAP2, YAE1, HNRNPA2B1, CPA2, HGF, DROSHA, PTN, ZIC4, OXCT1, DLX5, STK17A, SKAP2, TRIP6, TAS2R1, CTNS, ATXN7L1, SLC25A11, TP53, SDK1, TFR2, LRRN3, AVL9, IGFBP3, KRTAP2-4, NPC1L1, EFNB3, TRIM42, BET1, HOXA4, SND1, FXR2, RADIL, EVX1, CEP72, MTMR12, TBC1D3C, PIMREG, IFNA21, COL1A2, C1GALT1, RETREG1, PCLO, MAP2K4, TRIM24, IRX2, LHFPL3, ZCWPW1, MUC17, MED31, GSTK1, TBX20, MYL7, NPR3, C5orf22, ASZ1, BRAF, MRM3, TBC1D3, USP43, PSMG3, RNF216, HACD4, VWC2, ATP6V0E2, TM4SF5, NAT16, EPHB6, HASPIN, MYBBP1A, GHRHR, PEG10, RBM48, CPA4, PSMC2, KDM7A, RICTOR, SEMA3E, SLC6A18, PUS7, TERT, IL7R, KLHL9, POP7, COPS6, TMEM130, ORC5, IFNA7, CEP250, IFNA1, ZC3HC1, GARIN1A, RINT1, CBX3, DBF4, PPP1R9A, LRRC34, SPNS2, OTULINL, NYAP1, OR6V1, NUDCD3, EEPD1, KRTAP4-11, RAC1, CHMP1B, PSMA2, PRPF8, NXPH1, TNFSF12-TNFSF13, AGK, UPK3B, TMEM139, MPLKIP, CTTNBP2, GNAI1, CCL4L2, LRCH4, EIF5A2, KRTAP3-3, CNTROB, EIF4A1, EDEM2, EIF2AK1, MPDU1, OPN1SW, MGAM, AGXT2, SCARF1, TNK1, HYCC1, TAS2R4, TEKT1, KRABD2, RIMOC1, CAMKK1, GIMAP8, ATXN1, KRTAP2-2, PRKCI, PLSCR3, CYP3A4, CRHR2, CHN2, EIF3B, SERPINI2, ATP2A3, CREB5, TAS2R60, SLC26A4, ASPA, A4GNT, GATAD1, TMEM95, AURKB, TSPAN13, CPLANE1, SRD5A1, TARP, CROT, CAPSL, EXOC4, POT1, PTCD1, LMBRD2, SCIMP, PRPS1L1, SFRP4, TRAPPC1, PON2, MYH10, PIK3CG, CARD6, NDUFA5, OR2F1, DOC2B, POLR2J, PVRIG, NPTX2, MYH1, BLVRA, TAS2R40, ZZEF1, MRPS30, PKD1L1, SUN3, GIGYF1, ALOX12, BCL6B, KRTAP3-1, ZNF277, CLEC5A, AP4M1, SEC62, OR6B1, HOXA5, TRPV6, TTYH3, OR2A42, HOXA6, OR9A2, OR2A1, ZNF425, ACADVL, TAC1, ZFP3, ABCB1, OR1G1, DNAJC21, KCP, CRK, RANGRF, ERGIC3, SIRT7, TSPAN12, CCDC152, GET4, TENT4A, SEMA5A, ADCK2, WIPF3, CTAGE4, IQCE, IL6, IFT22, DBNL, SLITRK3, LAMTOR4, DDX56, SYPL1, DHX33, TLCD3A, ADCY1, MAGI2, HIPK2, NFS1, KIF1C, KCNAB3, STAG3, CYTH3, ITGAE, IMPDH1, TES, XAF1, TMEM267, DLX6, AGFG2, OCM2, SLC13A4, OR1E1, SRR, ZNF232, KRTAP3-2, ZDHHC11, KRT39, CCDC127, FBXO39, CLDN7, TSPAN33, ARHGEF5, AQP1, TAS2R38, CDK13, TAS2R3, CADPS2, ZDHHC4, BACC1, PYCR1, IKZF1, PURB, C1QBP, POLR1F, CTAGE6, KDELR2, NDEL1, TMEM243, AKAP9, VPS41, NIPSNAP2, DGKB, SNX10, SLC13A1, UFSP1, GPER1, TRIP13, CPED1, TRPV1, PXYLP1, LRRC31, OR1D4, CAMTA2, ASNS, GTPBP10, AP1S1, MYH4, DZIP1L, MTRR, WEE2, TBXAS1, CHLSN, IFNA2, CMBL, RPA1, ZNF18, GIMAP6, TMEM196, THOC1, TMEM176A, SLC12A7, CAV2, MED10, KRTAP1-5, SUGCT, CCDC126, ADAMTS12, PTPRZ1, CNOT4, TEKT3, CLUL1, ELAC2, TTC23L, FERD3L, UPP1, LRRIQ4, WDR91, TNPO3, KLF14, IFNE, C7orf33, UBN2, EIF4A2, PIRT, TMEM209, TMEM176B
Column: pone.0114104.s012.xlsx-All_CNV_At_Complete_Genome-Gene_Symbol

Paper: PMC4252097
